Paper: PMC11617162
Gene lists read by software from the paper's tables and supplementary files (Rummagene). Names were converted to human gene symbols, whatever the organism studied; row order is not kept.

Column: Table_1.XLSX-Table_S9-Unnamed_1
Genes (8): KCNJ11, DPP4, GPD2, SLC5A2, PPARG, ABCC8, INSR, GLP1R

Column: Table_1.XLSX-Table_S9-Unnamed_2
Genes (9): ETFDH, ABCC8, PRKAB1, INSR, SLC5A2, KCNJ11, GLP1R, PPARG, DPP4

Column: Table_1.XLSX-Table_S26-Table_S26_SMR_analysis_for_the_association_of_antidiabetic_drug_target_gene_expression_with_skin_cancer; Table_1.XLSX-Table_S26-Unnamed_2
Genes (6): GLP1R, SLC5A2, PPARG, DPP4, KCNJ11, INSR
